Paper: PMC11988720
Gene lists read by software from the paper's tables and supplementary files (Rummagene). Names were converted to human gene symbols, whatever the organism studied; row order is not kept.

Column: foods-14-01173.nxml-Table_1-Variable_pg_mL
Genes (8): CXCL10 CXCL1 CXCL5 IL4 CX3CL1 IL10 CCL2 IL11
